Paper: PMC11875174 (part 1 of 2)
Gene lists read by software from the paper's tables and supplementary files (Rummagene). Names were converted to human gene symbols, whatever the organism studied; row order is not kept.

Column: mmc2.xlsx-Table_S1-Unnamed_2
Genes (784): RAB14 ATP5MC1 RBM8A AGPS RPL27A EIF3I DDX39B S100A6 PNP DPYSL2 NAP1L4 DDX46 RPL38 IQGAP1 SMS ACTR3 AHSA1 DDX17 TUBB4B SLC25A3 FAF2 RPL27 IARS2 AIFM1 KRT8 LMAN2 RPL37 GDA UBQLN4 YWHAG ABCE1 YWHAZ RPS3 BASP1 PFKP NUTF2 S100P PSMA6 HSPD1 UBE2N RPL12 RBM14 MIF S100A10 PGRMC1 PPP1CC VAPA RPLP2 PDIA3 POTEI RAC1 PDIA6 STRAP EIF4E H2BC12 PSMD5 LONP1 TALDO1 SRSF10 RPS28 LSM8 SET TUBA1C NARS1 NASP THOP1 VIM CACYBP ACTA1 HM13 CD55 ASS1 CYFIP1 TFRC FUS PRDX2 SNRPC PCBP2 SSB PDIA4 CCT5 RPS21 RPL34 SF1 C1QBP CISD1 SSR1 SLC38A2 OLA1 UQCRC2 TUFM ATP5MF GART PHB1 RUVBL1 RPL26 ALB SEPTIN2 EZR NUDC CAPZA1 ANXA1 PLP2 NME2 PICALM RPS16 FDPS TRAP1 ATIC YBX1 RAN TMPO MCM3 ITIH3 RPS15 POLR2E CCT7 LTA4H TARS1 MCM4 LRRC59 SERPINH1 HADH UBE2K TFAM HNRNPA1 HBD FLNA PDXK GNB2 EIF4G1 S100A11 TPP1 BTF3 HSPA8 ATP5F1A STIP1 HSPE1 AP2B1 TMED10 NDUFS3 IPO5 BUB3 TRIM28 ACADVL SNRPD2 SUB1 KPNB1 PDCD10 P4HB RARS1 ECH1 MCM2 RPL10 DYNC1H1 H2AC21 CHORDC1 HMGB1 S100A16 GLRX3 HNRNPD RANBP1 PEBP1 RAB2A ACIN1 PABPC4 ELAVL1 ELOC SARS1 HNRNPL VPS35 B2M APRT CPNE1 TIMM44 EIF6 ASNS KPNA4 RPL19 MSN SERPINF2 RPL30 LDHA ILF2 GSTK1 SERPINB1 RUVBL2 SF3A1 HNRNPH3 FEN1 ARHGDIA TMED2 SFN NNT SUPT16H PPIF GLUD1 MDH2 CAT HLA-B CCT2 VDAC3 FKBP4 RPLP0 CLIC1 EEF1B2 HSPA4 EEF1A1 PSMA4 FASN DBI EFTUD2 ACO2 RPL32 SLC3A2 RBMX ATP5PD RPL6 CPS1 PPA1 DARS2 ASPH SERPINB6 BZW1 RPL10A HNRNPU AARS1 HNRNPH1 CAPZB RPL18 HSPB1 PGAM1 NOP58 HNRNPM RCC2 RPS23 HNRNPC PSMC2 RHOC RAE1 NKTR RPS13 G3BP1 ANXA5 PSPH SSBP1 PSMD1 CNBP DYNLL1 RPL15 DEK NHP2 RPS24 HNRNPAB RDX C3 PABPC1 PFN1 TUBAL3 RPS15A SLC25A6 API5 HDLBP RPL23 AK2 A2M PDCD6IP APEX1 G6PD MARS1 EIF5B SNRNP200 CNPY2 FSCN1 NHERF1 SUMO2 BSG EIF5A LGALS1 CCT6A AMBP MRPL12 COX6B1 ACTA2 MAGOHB CMBL ATP1B3 PARP1 SLC25A24 GSPT1 ETFA LMAN1 AHCY RPS20 CBX3 HNRNPA0 HYOU1 EEF2 PDHB DNAJB11 PGLS ACTB ADK ANP32A HNRNPUL2 CTSC PSMA1 SKP1 SF3B3 SNRPD1 TPD52L2 ATP5PO DDX5 SLC7A5 HMGA1 RAB1A COX7C TRA2B RPS3A ACLY TPI1 SRSF7 RPSA LASP1 CD59 ANXA6 KRT17 PODXL BLVRB GCSH FOLR1 HNRNPDL XRCC6 EIF5 PPP2R1A PGK1 EXOSC4 RPL13 H2BC21 PRDX5 TXNRD1 TAF15 PSMB2 SERPINF1 RPS12 DDX39A MYL12B TUBB8 TPM3 PSAT1 EIF4B HDGF PSMD2 SOD1 GSTM3 AHNAK RAB1B PTGES3 GNG12 WDR77 ACTC1 PSMB4 AK1 DLD HSP90B1 KHSRP RPL3 COX5A RPL18A ANXA2 YWHAQ RPF2 SPTBN1 ARF4 GOT2 RAB35 RPS27 NDUFB9 POTEJ PSMA7 HACD3 H3-7 HADHB LUM PSMC4 PRMT5 MATR3 NPM3 CYB5B BTF3L4 COLGALT1 ACTN1 RAB10 SRP14 HSD17B10 UQCRC1 DDX3X TGM2 TUBB1 ATP2A2 NUMA1 FKBP1A SERBP1 RPL28 KPNA5 PCBP1 HSD17B4 RPS6 KRT19 SFPQ POSTN PSMB1 XRCC5 SNRPD3 IMPDH2 MGST1 PSMA5 EIF3A H1-10 ARF3 LMNA UMPS HSP90AA1 DDT MTCH2 RPLP1 EEF1D H3C12 SF3B1 CAP1 DKC1 SORD VTN TMSB10 COX4I1 PLS3 SEPTIN9 GAPDH RPL7A RPS17 XPO1 ARPC2 DLST ATP5PB VCP PPIB LARS1 ELOB MYH9 PSME3 SERPIND1 WDR74 RPS25 EIF3F SLC25A5 CBR1 YWHAB HSPA5 EIF3J COX7A2 LGALS3 EIF4H GANAB PSMB7 GRHPR PRKDC SNRPB KYNU TPT1 RPL14 UBE2I HNRNPA1L3 HINT1 ALDOC LDHB GLO1 ALDOA SRSF2 CCT4 TUBB ACTL6A FRMD4A CSE1L HMGB2 AHSG CBX5 UBE2M PRPF19 ECHS1 ACTR2 NAA40 EIF2S1 RPL21 PPP1CB CCT8 MDH1 MCM5 REEP5 EPRS1 RPL11 NPM1 RPL31 HNRNPR FASTKD4 FUBP1 MT-CO2 RPL24 PCNA NUCLEOLIN MYG1 RBBP7 RPL4 ACTN4 SEC23A NME1 ACAA2 PLEC RPL36A VDAC1 HSPA9 RPL5 PARK7 SH3BGRL3 PTMS YARS1 CAPNS1 DAZAP1 PTMA SNU13 RAB11B HSPH1 THRAP3 ARPC4 GMPS SRSF3 PRDX1 CSTB TMOD2 KHDRBS1 YWHAE RPS27A TLN1 EIF4A3 HBA2 HSP90AB1 ETFB ACSL4 ATP5F1B EXOSC7 ANP32B CTSD PRKCSH ITIH2 GPI RPS19 UBA1 CRIP1 L1CAM GSTO1 UBE2L3 ANP32E NDUFA5 PSMD11 EBP CYCS RPN2 AKR1B1 RSL1D1 BAZ1B ACAT1 PAICS DHX9 ATP5F1D PGD CANX GARS1 ANXA3 PDCD6 HNRNPA2B1 SURF4 PA2G4 SPTAN1 HSPA1A RPL23A NSUN2 RPS14 RPS7 RPL37A DSTN SRP9 RPS26 TXN SLC1A5 PSMC5 HERC2 SYNCRIP PSMB6 PHB2 MACROD1 GYG1 TECR CAPG VCL RRM1 RBBP4 DDX21 EEF1E1 H1-2 HNRNPK GPX1 RPS4X HNRNPF PSME1 RPS18 LMNB1 LRPPRC PSMA3 CALR RPS5 SERPINB5 H2AC20 KRT18 PSMC1 PLOD3 KRT7 PSMA2 RPL13A PSMB5 RPS10 U2AF2 FKBP3 FLNB PLG HNRNPA3 CKB ALYREF NCBP1 RTN3 SNRPE PSME2 EIF2S2 PGM1 ENO1 S100A4 PKM OTUB1 RPL17 NNMT H1-4 CS CSNK2B PFKM RPL36 EIF4A1 PPIA RAB5A ACTG1 ATP5F1C RCN1 EIF3E LSM2 NONO ZNF207 ADAR CSRP1 TXNDC5 CCT3 CFL2 RPL29 PRDX6 TCP1 VDAC2 EIF3D PITHD1 TNPO1 CALM1 TPM4 RPL35 H3C13 EIF3B ATP5PF ALDH3A2 RPN1 SF3B2 ACP1 RTN4 GNAI2 H2AZ1 SRRT PTBP1 C4A SHMT2 ENSA APOA1 IARS1 GDI2 CLIC5 MAPRE1 PABPN1 RACK1 BRIX1 RPS8 TAGLN2 CFB ILF3 NACA STMN1 PDHA1 MTHFD1 MYL6 H3-3B PRPS2 PSMC3 MCM7 TOMM34 RCC1 FH ATP1A1 BOLA2B SDHA CLTC SMC1A NAMPT EEF1G PTGR1 CDC42 AKR7A2 ERP29 SSR4 RPL7 FBL H1-5 HPRT1 ATP5IF1 GSN RPL22 TUBA4A RPS2 RPS9 ITGB1 EIF2S3 RPL8 EIF4EBP1 KARS1 DHX15 MACROH2A1 AIMP2 WDR5 GNB1 AKR1C3 PSAP SNRNP70 CD44 KPNA2 DUT VAT1 IPO7 RPL39 ACTBL2 PSMB3 TMSB4X H4C16 SSRP1 NAP1L1 SRSF1 LUC7L2 ALDH9A1 CFL1 ITIH4 PRDX3 TKT MAT2A CAND1 F2 RPL35A CALU MTAP PHGDH PLIN3 ALDH18A1 EIF1 ABCF1 RPS11 NDUFS1

Column: mmc2.xlsx-Table_S1-Unnamed_13
Genes (745): P4HB COX7A2 FKBP1A HSPA1A SLC25A3 ARF4 ACTN1 SRSF7 PSMD12 RPS25 HNRNPA2B1 PDHB NME2 MCM5 ATP5PD CLTC RPS10 RPS18 COX5A GYG1 PRMT5 FBL ACSL4 PRDX6 CSRP1 HSPE1 AHSA1 COX4I1 SF3B3 F2 RPL36 RPL4 GLO1 CFB PSMB5 VCL PSMA5 HBD CFL2 RPS7 ILF2 KRT7 CLIC6 HSP90AB1 HNRNPR BLVRB ATP5MC1 SURF4 LRPPRC PCNA HSD17B10 ECHS1 S100A10 SORD COX6B1 MT-CO2 EIF4B EIF2S2 MAT2A KHSRP RPS6 EIF3B NSUN2 EIF4E RDX PCBP2 H2AC21 IPO7 DNAJB11 WARS1 KHDRBS1 POTEI EIF3I TUBB8 PSMB6 SERBP1 PSAT1 PNP IPO5 RPL27 EPRS1 ULBP2 ATP2A2 FKBP3 IMMT CCT7 RPL13A AKR1C3 NOP58 PPA1 RPL31 HNRNPH1 PSPH TLN1 EEF1A1 PCBP1 CPS1 LDHB SNU13 ALDOA RPL11 SOD1 MSN FLNB CANX RPL15 RPS3 VCP ACO2 THOP1 COLGALT1 DHX15 KRT18 TRAP1 TRIM28 VDAC1 RTN3 YWHAB ATP5PF TPD52L2 DDX39B GDI2 CAND1 C4A MARS1 RPL23 LARS1 NDUFS1 DUT NUTF2 AARS1 ASNS CNBP PSMD11 AHNAK GLUD1 NUCLEOLIN PGD CALM1 TUFM RPS8 TGM2 AHCY VDAC3 PSMD1 ANP32E H2AC20 RPL7A TMED2 S100P HLA-B XRCC6 UBAP1 SNRPD2 C3 PTGES3 FLNA RPS15A USP17L3 SPTAN1 DBI SRSF10 SERPINB5 HNRNPL EIF1 H3-3B PGLS TAGLN2 POLDIP3 CPNE1 BUB3 SPTBN1 TAF15 IQGAP1 SERPINB1 PGK1 PSMB1 ACTG1 TPM3 HACD3 HSPB1 RPS27 DDX17 MCM3 RPL18 YWHAG NAP1L4 NASP CLIC1 RPL35A HSPD1 MYG1 APEX1 CAP1 CSTB POSTN RAB11B PLS3 PDIA3 HMGA1 ZNF444 SERPINF2 RPL26 EIF3A TXNDC5 RACK1 RPS5 RPS20 DSTN PFN1 EIF3M NONO UQCRC2 TUBB YWHAQ RPS27A HSP90B1 RPS4X KRT17 RPL37 PGRMC1 RPL21 DDX3X PLEC H2AZ1 TPI1 ANXA5 RPL18A KRT19 S100A4 GSN FUS ATP5PO GNB1 ABCF1 SEC61A1 MCM2 PEBP1 APRT CNPY2 PSAP RPS15 MAGEB2 RPL23A LGALS1 COX7C CCT8 CALU AKR1B1 PABPC4 HSPH1 PSMA6 STMN1 OTUB1 NARS1 GDA FEN1 CBR1 LMAN2 NNT SUB1 SLC38A2 TUBA1C C1QBP SKP1 RPL13 NACA GCSH MACROH2A1 RPS11 PGM1 RPLP0 TXN GAPDH OLA1 CSE1L RPS24 CACYBP TRA2B HNRNPH3 PSME3 PABPN1 VIM RAB5A RPL27A RTCB ITIH2 SNRNP200 ACIN1 RPS23 MYL6 RBMX GRHPR TKT ALDH9A1 LMAN1 SERPINH1 NAMPT MTCH2 FBH1 MRPL12 PHGDH RSL1D1 RPL10A LASP1 RCC1 HNRNPA3 RPS13 CD55 ALDH18A1 FSCN1 RPLP2 SSB RPSA RPS28 H1-5 RAB2A ATP5PB GNB2 TMSB10 BZW1 CCT2 RPL5 AHSG CISD1 HNRNPDL TNPO1 LRRC59 RHOC SRSF3 CRIP1 SRSF2 PDIA6 RUVBL1 MIF RBBP7 ELAVL1 STRAP ELOC ATP5MF PLIN3 HSPA4 EFTUD2 MCM7 PTMA PRDX1 ADK PDCD6 PRDX2 EEF1E1 CBX3 ECH1 PTMS CAPZB PSMB7 PPIB TXNRD1 PARK7 PSME2 PSMA3 UBE2I ATP5F1C PDXK RPL34 ACTB ANXA2 TMSB4X DYNC1H1 FAHD1 EIF4A3 RPL14 RUVBL2 SF3B1 L1CAM ACTR2 GNAI2 HNRNPA0 ETFA PSMD2 TMPO PFKM PPP2R1A ITIH3 CD59 ATP5F1A ACTN4 RPS19 BTF3L4 TARS1 VAPA MDH1 NDUFB9 SFN GNG12 STIP1 TMED10 G3BP1 BASP1 SLC25A6 AIFM1 CCT4 SLC1A5 SF1 RPL22 S100A6 HMGB3 RPN2 DYNLL1 DHX9 PSMC5 ATP5F1D SLC7A5 DPYSL2 HNRNPK ENO1 ACTR3 B2M RTN4 SMCO2 SNRPD3 KARS1 PPIA EIF5B SLC25A5 DKC1 DDX46 YWHAZ EIF2S1 SUPT16H CALR ALDOC APOA1 HNRNPA1L3 SRSF1 RPL32 MAGOHB RPL37A CKB PICALM FASN FASTKD4 PSMB4 EIF4A1 API5 PSMB3 RPL28 DDT GARS1 MGST1 PFKL GLRX3 RBM8A RAB35 PSMA1 RAB14 RPL19 FH GSTM3 AP2B1 NDUFA9 SNRPB LSM2 PABPC1 GPX1 CFL1 MAN2C1 CTSD RPL39 SLC3A2 MATR3 RPN1 HNRNPUL2 PTBP1 PSME1 RRM1 ATP1B3 CAT ILF3 SERPIND1 AK1 RPL38 NUP210 KRTAP4-6 EXOSC7 H1-4 GMPS FOLR1 NHP2 YWHAE RPL17 EIF6 RPS12 RPL35 RPLP1 CLASP2 PRDX3 RARS1 SYNCRIP BANF1 YBX1 YARS1 PSMD5 TECR SHMT2 POTEJ G6PD UMPS HNRNPU H1-10 ACAA2 MAPRE1 PHB2 H2BC12 PSMA2 EIF3J HSPA5 CYB5B SERPINF1 UBA1 RAN ANP32B KPNA4 ABCE1 ITIH4 DDX21 MTHFD1 LMNB1 CCT6A HSPA9 EEF1G CCT3 VTN AKR7A2 THRAP3 HSPA8 PKM RPL6 SNRPC ACTBL2 HNRNPC DECR1 RCC2 RPL12 ARHGDIA CDC42 RPS9 SMS RPS26 BTF3 SSR4 MCM4 ACADVL NAP1L1 RPL24 DDX5 CHORDC1 RPS14 EEF1B2 S100A11 SLC25A24 FKBP4 PGAM1 PRDX5 PLP2 XRCC5 UBE2L5 RBM14 GART KPNB1 LGALS3 UBE2N AGPS RPS16 DARS2 ALYREF EEF2 RPS2 ASS1 HYOU1 EEF1D FUBP1 LUM PA2G4 HDLBP SSBP1 IMPDH2 VDAC2 SFPQ CAPZA1 ETFB EIF3E NPM1 GPI PTGR1 PRKCSH ERP29 EZR HINT1 ALDH3A1 PSMA7 HSP90AA1 ACTA1 EIF2S3 ANP32A HNRNPD H1-2 MYL12B MPDU1 EIF3F RPL3 XPO1 EBP PSMC2 LUC7L2 PARP1 SRRT MDH2 TUBA4A BRIX1 WDR74 FDPS LONP1 FAF2 H3C13 NME1 ANXA3 WDR77 PRPS2 MACROD1 RPL36A HNRNPAB HMGB2 PSMA4 H3C12 MAP2K1 TIMM10 SET TUBB4B TALDO1 CCT5 ATP5IF1 BSG SRP14 PDCD6IP H2BC11 TFRC HSD17B4 RAC1 MTAP RPL29 NUMA1 HNRNPF HDGF SSRP1 TCP1 NNMT PLG RPS3A TOMM34 KRT8 KPNA5 RPL30 SDHA BOLA2B TPT1 SARS1 EIF4EBP1 HADH LDHA ATP1A1 CAPG SRP9 SUMO2 PHB1 RPS17 NPM3 ANXA1 RPL8 NANS MYH9 ASPH CD44 EIF5A GANAB RAB1A ENSA AK2 KPNA2 NUDC NHERF1 CS RPS21 HBA2 EXOSC4 PSMC1 BCLAF1 DAZAP1 HNRNPA1 PPP1CB H3-7 DLD TPM4 GSTO1 EEF1A2 RCN1 UQCRC1 SNRPD1 KYNU PAICS ATOX1 PPIF RANBP1 VPS35 SMC1A U2AF2 LMNA HMGB1 SNRPE ACLY H4C16 ACAT1 PRPF19 EIF4H EIF5 ATIC POLR2E REEP5 S100A16 PSMC4 PDIA4 ADAR CTSC HNRNPM DDX39A RPL10 RPL7 PDHA1 DEK PRKDC ATP5F1B NDUFS3 GOT2 SERPINB6 LTA4H ARPC4

Column: mmc2.xlsx-Table_S2-Unnamed_2
Genes (1198): ACTN1 PSMA7 EIF3K SKOR2 PDHA1 FKBP3 BANF1 PRDX3 PSMC4 MYL6 ANXA5 ALDOA EBNA1BP2 ALCAM MTHFD1 VIM FUBP3 NAXE NSUN2 DAZAP1 HUWE1 PUS7 RTN4 CAT GNB1 PSMC3 KDELR1 SSR4 ACTR1A TARS1 FKBP10 HADHB HMGB1 RPL31 HNRNPDL TECR RPSA DNPH1 RPS25 SF3B2 EEF1B2 RTRAF ANXA2 MSH6 CSTB GNG12 USP14 GALNT2 RNH1 PSIP1 ATP5PB EIF2S2 RPF2 MAGOHB ATP5MC1 GANAB KRT17 NCBP1 MT2A HSP90B1 DCTN2 SKIDA1 FDPS TPD52L2 UBQLN4 DBN1 PPP2CA RPLP1 DDX5 GSPT1 ARHGAP1 YWHAB CFL2 MAP2K1 RPL37 COASY EWSR1 CYB5B TXNRD1 NAP1L1 SERPINB5 ERLIN2 RAB35 ATP1B3 NARS1 RPS27L MAT2A SPR ACIN1 PFN1 NASP GNAI3 FUS HSD17B10 FTH1 XPO1 SOAT1 C1QBP RPL19 GDI1 DST EIF3A H2AC21 MTA2 NDUFB11 KTN1 RPS29 EIF3I H3C12 DYNLL1 ASNS CSTF2 NDUFS7 SKIC8 RPL27 SFPQ GLO1 HSPA5 ACTR2 CFL1 CALU XRCC5 GLOD4 SH2D4A APMAP PAFAH1B1 VBP1 HBD TUBB6 MYH9 RPL24 GCSH B4GALT1 CAPG FH XRCC6 HEXIM1 ST13 RAD23B CLTA EIF5 ZMPSTE24 PSMD3 SDHC ABCF1 ADK SNRPD1 RALY DSTN G3BP1 SCAMP3 HNRNPL RAB2A NDUFB10 S100A10 SMS KRT8 THBS1 PNP LETM1 PRPF8 GCHFR CNPY2 TUBAL3 ACSL3 CYC1 STRAP SET PFDN4 MYG1 MACROD1 RPL26 DDX6 RFC4 LMNB1 DNAJC9 NANS ATL3 SLC16A1 UMPS YWHAE DRG1 HSPE1 RPL32 CCDC47 PGAM1 PSMC2 EIF4G1 S100A13 TUBA1C PPP1CB MCM6 API5 BLVRA GLS MTAP PC CBS TCOF1 PLOD1 DNAJA1 TBCA PSMA2 ARF4 PDCD11 NDRG1 EIF3B PRDX5 UBA1 LDHB TRIM25 RPS3A AARS1 PFDN5 RPS19 CS RDX FAM162A PTMA PABPC4 VAT1 HNRNPAB PFKP EIF4EBP1 CRIP1 HNRNPF CANX DDX3X UFL1 ERP29 ATIC PRKCSH MAPK1IP1L CTTN ZRANB2 AKR7A2 ITIH2 TPM3 UBE2N TKT SQOR IARS1 PIR NT5DC1 NUP93 SH3BGRL3 MSN FARSB ANP32A DDX17 EEF1G ITGA2 ATP5MG UBTF NME1 HNRNPD OXCT1 BCAP31 STOML2 EEF1D YARS1 HLA-C HSPD1 CCT7 RPL7A COX7A2 NONO PCBP1 EIF4G2 HSPA4L MRPL58 SLC3A2 EIF1 STMN1 S100A4 VDAC3 SERPINB1 HARS1 ATP2A2 MYCBP PFKM CLIC5 VAPA HNRNPH3 UBE2V2 RPL13A BASP1 H2AZ1 RHOA ESYT1 PGK1 HDAC2 CSNK2B GDI2 G6PD MAPK1 H2BC12 SUPT16H PFKL AHSG TPI1 RPL18 VPS29 FSCN1 PSMA3 SNX6 RPL34 KHSRP PLEC HNRNPUL1 PSMD14 PHB2 RSL1D1 EEF2 ADSS2 ETFB SNRPB RPL23 FARSA H1-0 HINT1 CCT3 UCHL5 SLTM YWHAZ EIF5A PSPH LMAN1 MYO1G HDGF UBE2M THOP1 BTF3L4 APOA1 RPS9 CLTC NEDD8 GCN1 NME2 RPL15 HNRNPK PSMD4 SNRNP70 TMSB10 WDR12 PSMC5 ACADM ECI1 SERPIND1 IMMT RANBP1 CEP192 AKR1A1 PTBP1 SSB EIF3E SCD EEF1A1 PTPA NPR3 AFP RPL35A ALB DTYMK RCC1 ESD AIFM1 RUVBL1 OSTF1 TOP1 ANXA1 RTCB SNU13 DHX15 UQCRC2 YBX3 PSMB4 MSH2 RPS15 ATP6V1B2 NNMT S100P HMGB3 SDHA RPS21 ACOT13 VARS1 EIF6 RTN3 RPL10A PHGDH RBM14 PPA2 CPT1A RPL23A MDH1 PA2G4 PRDX1 DNAJB11 SF3A3 RPL39 PDCD6 DDX19A BRIX1 SLC7A5 PDIA3 EPRS1 GPI RPL21 PSMC6 SNRPE NAP1L4 SFN HAT1 DDX21 KYNU LPCAT1 H1-10 DEK EXOSC4 HBA2 TXNDC17 COX6B1 CAP1 RPL36A PKM VTN IDH1 TMEM258 TUFM PGRMC1 CAD HNRNPC RPL37A PSMB3 EEF1E1 ECH1 PFAS ATAD3A RPL28 SNRPB2 CACYBP SEC24C ACAT1 XPOT PCBP2 DBI TIA1 SNRPC IPO4 RPL17 IMPDH2 DNAJC7 PSAP PABPC1 VCP ECHS1 NDUFAB1 RPS2 IPO5 FASN HSPA4 ATP2B1 MTPN PABPN1 DDOST PSMB6 IDH3A KRT10 PRPS2 CBX5 ARPC4 BLVRB MRPL13 RPL5 TFG RAB10 BRD9 HADH TUBB TAGLN2 PSMA1 NDUFB9 HSPH1 ACLY SCP2 PACSIN3 SEH1L TRAP1 CNBP CHD4 EZR NIFK P4HA1 RPL8 PGAM5 SNRPD2 DDX46 SNRPF RPL35 DUT GMPS HLA-B TMED2 CPNE3 GSTM3 RBM39 LASP1 NACA2 PPP2R1A LUC7L3 STK25 UFM1 HDLBP TPP1 SPTBN1 EIF4H ATP5F1D PFDN2 TUBB1 PRDX6 RPL3 EIF2S1 EIF4B PRMT5 PSMA4 H3C13 PODXL CAND2 NDUFA5 LUM BAZ1B ARPC1B GYS1 STIP1 TRMT1 HEATR1 DDB1 PPP2R2A ATP1A1 PSMD6 ACOT7 WARS1 TXNDC12 SOD2 TOMM70 IL18 ACP1 RPA3 FLNA NUDT5 SPTAN1 LMNA PDCD4 CKB ITIH1 PSME3 GART KPNA5 KPNA4 PSMB1 SERPINB6 COMT RPS15A CAPNS1 POTEJ DDX39A SRSF6 CBX3 GSTO1 ALDOC SARNP DENR AMBP PTMS UBE2D1 DNAJB1 PTRHD1 ITGB1 IQGAP1 IPO7 TOMM20 PAK2 PSMA5 PDIA6 GOT1 RANBP6 PSMA6 MYDGF HNRNPA3 PGLS SARS1 PSMB5 CAPZA1 SRP19 SRRT NUDCD2 PCYOX1 LGALS1 PFDN6 DAD1 LRRC59 PPIF SF3B6 MCM2 SERBP1 NDUFS3 PSMD11 CCT6A PYGB YWHAH EFTUD2 HSD17B4 RRP12 ACTB RPS4X PCK2 RRM1 RBM4B GRWD1 FAM50A ETFA CCT4 MTCH2 SRSF7 BAG2 AP1B1 UQCRC1 TSFM SERPINC1 MRRF AHSA1 CCT8 EIF3J CLIC4 NDUFS1 SKP1 PTGR1 UPF1 VDAC2 KHDRBS1 VCL TGM2 U2AF1 RPS17 PYGL KRT7 A2M RBX1 CLIC3 VPS26A SORD PRDX4 REEP5 PARK7 HNRNPA1 ENO1 DHX9 ATP5F1A LMNB2 RPS26 COLGALT1 TMED4 PBK RPL38 EPB41L2 EIF1AX UQCRB PSME2 KPNA2 NOP56 LAMP2 TXNDC5 THBS4 NPEPPS FASTKD4 SOD1 RAB1A USP5 DDX1 TKFC SRM S100A6 SIGMAR1 ACTA1 ADAR RPL18A LSM2 NUCB2 CD44 SAFB CD55 SLC25A11 NDUFS2 GOT2 PACSIN2 TMED7 ITIH3 SNRNP200 KARS1 FUBP1 SF3B3 GDA CLPP MCTS1 ATP5PO RAB21 RPS20 B2M FAU ITIH4 JPT1 TBL1XR1 RAN ELOC RAB11B SAR1A ALYREF COPB2 COPG1 ABCE1 RARS1 RAB9A PDLIM7 HNRNPH1 TPM4 COX7C AIMP2 YBX1 MYBBP1A PICALM RPL13 ELAVL1 PDIA4 FLNB TMPO PDCD6IP ASPH CHORDC1 H1-2 RPL29 EIF3M TFAM NAA50 CSRP1 COPB1 TMX1 RPLP0 MYL12B ATP5PF DARS2 MRPL12 SRSF1 H1-5 VPS35 RPS11 RPS3 NUCLEOLIN UCHL3 TUBA4A HSDL2 MDH2 SLC27A2 DDT SF3A1 RAB7A CYCS HNRNPA2B1 CAND1 HPRT1 SRP14 AP2B1 NACA BUB3 SUB1 MYO1E LMAN2 FBL FTSJ3 PARP1 GON7 RPS28 SEC11A CLIC1 NCEH1 GLUD1 PRDX2 AMY2A GNPNAT1 KRT18 PRKDC MT-CO2 NUTF2 SRP9 GAPVD1 SEPHS1 NPLOC4 PPA1 SNRPA1 HSPA8 RAC1 RAB5C PRPF3 DPY30 NUP155 SBDS SLC25A24 SRSF2 CTPS1 SNRPD3 MIF CDC42 ACO2 CYB5R3 PSMB2 RPRD1B LRPPRC PPP1CA PPP1R12A EBP AIMP1 CSNK2A1 MCM3 CHMP4B EDF1 CMBL SEC61G OAT RPL7L1 ARHGDIA CD9 HNRNPR NIT2 TRIM28 EIF3CL RPS13 MCM5 LARP1 PRPF19 AK2 DYNC1H1 PAIP1 S100A11 COX5A CSE1L VDAC1 TALDO1 AP1M1 RRS1 COX5B CCAR2 ABCF2 SRSF9 ANXA11 SHMT2 LDHA SUCLG1 SF3B4 ZNF207 UBE2K RPS14 EIF3H BSG RPL36 PPIL1 RPS12 SSRP1 HNRNPU PLP2 SURF4 TRA2B DNM2 SRSF3 RPL27A LAP3 LTA4H PLG PMPCB CCT5 CAPZB PSAT1 WDR82 TXN COPS7A CTSD IDH3B GRPEL1 GNB2 UBAP2L RPL12 RPS8 PHB1 AFG3L2 CPSF6 RBMX EIF3G MBOAT7 CORO1C SYNCRIP CISD1 SERPINF1 HACD3 GAPDH EIF4A3 BTF3 CD59 ENSA LGALS3 SRRM1 RPL22 EDC4 CPNE1 CRK SERPINH1 EHD1 NUP205 PLS3 ETF1 RPL14 DPYSL2 TUBB4B PTGES3 CBR1 SSR1 CMPK1 ASS1 UQCRH COPA TCP1 H2BC11 EIF5B ATP5F1B RPS6KA3 ALDH9A1 UBE2I ARPP19 HNRNPM APRT VAPB SMC1A RMND5B ANXA6 EIF3F GBE1 NPM3 HYOU1 NIBAN2 PDCD5 JAGN1 MGST1 PSME1 NUP214 CALR NCAPD2 RPS23 CAPRIN1 ARHGEF2 KPNB1 KDM2A GRHPR ARPC2 PTTG1IP RCC2 H3-7 RPS10 AHCYL2 HMGN2 UBXN1 TPR PPP1R2 KRT19 RPL11 TIMM44 MT-CO1 PSMC1 GTPBP4 TNPO1 NDUFA10 ACADVL AKR1B1 ATP5PD FABP5 NNT ILF2 UBE2L3 CPS1 SLC16A3 CISD2 SAMM50 LARS1 NHERF1 GYG1 PCNA RUVBL2 UGP2 POSTN RAB14 RPN2 SEPTIN6 HNRNPH2 RPS24 PGM1 HINT2 NPM1 CFB GPS1 ALDH7A1 RCN2 TOMM22 FERMT2 QARS1 RAE1 TXK TMED10 F2 EIF4A1 MARS1 LAMP1 EIF3L H3-3B UGDH DNM1L RPS7 ATP5F1C RPL30 C3 PPIA RPL10 UBA2 RPS5 PSMB7 HMGN1 GLRX3 WDR1 PUF60 PAICS RCOR1 RPS6 GTF2I RAB1B SEC13 BZW1 PSMD1 HNRNPUL2 CARS1 MAPRE1 MCU H4C16 ANP32E RPL4 MT-ND1 PRPF31 P4HB NUDC IFI16 FXR1 MAP4 AGPS ANP32B GSTK1 CCT2 MATR3 ATP5MF MCM7 GARS1 SLC38A2 B4GAT1 CDC37 EEF1A2 EIF2S3 OGDH PSMD13 HSPA9 GSS RECQL HMGB2 SEC23A BOLA2B RBBP7 AK1 ITPA ERP44 PEBP1 RPLP2 PSMD5 RPS27 TTLL12 SUMO2 ERH ERMP1 RBM8A PGM2 NOP58 H1-4 SF1 SEPTIN9 CORO1B LOC102724023 RPL6 SEPTIN2 ARF3 EIF4E GSN PDXK HLA-A SLC25A5 APEX1 C4A RPN1 MCM4 HADHA SLC1A5 ALDH18A1 GNL3 FLOT2 FKBP1A YWHAG IPO9 HNRNPA0 ACAT2 TMSB4X SRSF5 ANXA7 TFRC HECTD1 FEN1 NOP2 AHCY SEC22B COX4I1 SLC25A6 FKBP4 HSPB1 SAE1 TARDBP LUC7L2 RACK1 HMGA1 DLD COPZ1 PPIB TPT1 SSBP1 ANXA3 U2AF2 PDHB SLC25A3 TLN1 HSPA1A POLR2E TUBB8 S100A16 RPS27A DDX39B ARPC5L ACTR3 DIS3 NMT1 NDUFV1 EIF3D RPL7 TIMM13 HM13 HSP90AB1 SF3B1 EXOSC8 NAMPT PRMT1 AHNAK LONP1 DARS1 AKR1C3 TWF1 CALM1 PGD H2AC20 MACROH2A1 DECR1 ILF3 FOLR1 LAMTOR5 PLIN3 ACTN4 RPS18 HSP90AA1 APEH RPS16 RCN1 THRAP3 SRSF10 ACAA2 PPP1R8 NUDT21 AP2A1 YWHAQ PSMD2 RBBP4 GPRC5A

Column: mmc2.xlsx-Table_S2-Unnamed_12
Genes (1095): PLOD1 SAMM50 ERP44 DDT PRDX6 SNRNP70 KDELR1 G6PD CD276 TPM3 HBA2 PSMD5 TBCA HMGB3 OAT RPL6 RPS15A RPL27 RPS28 SUMO2 AKR1A1 B4GALT1 ITPA PHGDH CFL2 KARS1 RPL11 EEF1E1 ABCF2 HNRNPA2B1 F2 CARS1 PLP2 ALYREF KPNA5 UBQLN2 RPS4X NOP2 S100A10 COPB2 SF3A3 PSMB4 GCHFR CSE1L SUCLG1 RRP12 STMN1 MCTS1 STRAP UGP2 PFDN2 RPS10 CCT7 XPO1 NPM1 NME2 LOC102724023 CMBL PCNA ZNF207 PMPCB GOT1 FEN1 GAPVD1 HNRNPUL2 SORD NUP214 RPL21 CCT6A ABCF1 UBA1 SAR1A UBE2V2 TMED4 BLVRB HNRNPH3 TXNDC5 NDUFB10 AK2 YWHAB ANXA6 EIF1 ANXA3 CACYBP TUBB4B AK1 PHB1 COPS7A DPY30 GDA MT-CO2 YWHAH ITIH3 YWHAZ CPS1 TOMM70 RPN2 LMNB1 VAPA CYC1 DNPH1 RPL7L1 PEBP1 MT2A ASNS PLS3 ACIN1 DAD1 PSAP ACAT2 EIF4H LARS1 SERPINC1 PRDX2 SEPHS1 AP2B1 RRM1 DCTN2 PC ACTR2 ACO2 CCT3 RPS6KA3 NME1 MTAP NAMPT SNRPD3 CD55 RPL3 ELOC VDAC2 LDHB BZW1 HMGN1 APEH GAPDH FARSA EIF3E SLC25A5 MAPRE1 GSTM3 IDH1 HNRNPM GOT2 SSR1 CCT2 SERPINB6 ITIH4 ACTN1 H2AC21 LMAN2 MCM2 HSPA4L COMT STIP1 GCSH TUBA4A TOP1 RPL7 HNRNPA3 RPL12 LUC7L2 RTRAF SEC13 CLIC6 GCN1 DDX46 PAIP1 ARF4 PPP1CB COLGALT1 RFC5 RPL15 PPIA COX4I1 EPRS1 NUCB2 MCM6 ESCO1 PFDN6 EIF4E LRPPRC CFB SLC3A2 SRSF2 MBOAT7 S100A13 UPF1 WDR77 PDHB GPI NNMT PSMB6 H1-5 ADAR HSPBP1 SCD ARPC4 RACK1 NUDC U2AF1 ESD SRSF7 MARS1 RAN LGALS3 ENO1 EBP ARPC2 RPS27A UBE2L3 NDUFAB1 STK25 RCN1 NUP205 UMPS FSCN1 MYL6 IMMT SRP9 PTGES CCT4 FLNA TRIM28 S100A16 VBP1 DECR1 TMED10 RPS27 HYOU1 EIF4G2 EEF2 FBL LAMP1 ACTB DNM2 ECH1 PSME3 HSD17B4 PCBP2 FOLR1 BRIX1 TALDO1 SERPIND1 SEPTIN2 UCHL5 XPOT RPL23A HSPA9 PA2G4 SNRPC RPL30 PRPF8 ACAA2 SEC22B RPL35A PDCD6 UBAP2L SRSF10 AHSG COPA FKBP4 H3C13 HMGB1 ANXA7 PABPC4 CDC42 SSB CALR EDF1 A2M MAP4 TFRC SOD1 NDUFA10 LGALS1 RPL38 NUP93 RPLP0 HSPE1 FLOT2 MAT2A PCBP1 VTN DRG1 EEF1G RPS26 GMPS PNP CAPG HSPB1 CTTN CLIC4 GPRC5A P4HB AIMP2 HMGB2 RPL36 SPR PRPS2 TIA1 ACLY HINT1 KPNA2 GRHPR BOLA2B CLTC COPB1 NIBAN2 SERPINF1 PDIA3 TOMM22 KRT37 MRPL12 ACTR1A SF3B6 PPP2CA H3C12 AKR7A2 RBBP7 HUWE1 COX6B1 RAB9A C4A PLEC FARSB RPLP2 RTCB PSME2 SERBP1 UQCRB UQCRC2 HSPH1 ARF3 MCM5 EIF4A1 RPL17 MYH9 DHX15 H2AZ1 RTL9 ACP1 TRIM25 GSN UGGT1 EIF2S1 CORO1C HADHB STOML2 YBX3 TSFM CPSF6 CAND1 FKBP3 RCN2 RPS11 PGD HNRNPF NUTF2 RUVBL1 AIMP1 YWHAE TFG HEXIM1 RPS20 GNAI3 PTMA LONP1 PSMB1 RPS6 DPYSL2 CAND2 CCT8 TRA2B EIF3F CRIP1 PSMA7 TPD52 HADH NPLOC4 POSTN SARS1 WDR1 TPT1 NOP56 HNRNPH2 DDX17 RPL19 ANP32B TPM4 NNT ATP2A2 PSMC1 REEP5 SNU13 ERLIN2 DDX1 HARS1 HNRNPH1 PYGL NDUFS3 CCAR2 EEF1A1 GBE1 PDIA4 ETFA SLC7A5 DDX39A SDHB CHMP4B RPA3 CBR1 SERPINB1 RPS9 TRAP1 GART RPL36A RPL37A LMNA KRT18 KHSRP EIF3B RPS3A HLA-A IPO9 EIF3M LTA4H SET RPL18 RPS21 UBTF HSPA8 SLC1A5 PTGR1 RTN3 EBNA1BP2 DDB1 RPL32 CANX EIF4A3 H1-4 BASP1 RPL27A H3-3B NPM3 TAGLN2 RPL35 HSPA4 NSUN2 SH2D4A GLUD1 CALM1 TXNRD1 ATP5F1D MSH2 EIF3CL CCT5 SCP2 OGDH S100P PON2 RPL5 PSAT1 SRSF1 RAB14 KRT19 GON7 BTF3 CBX5 TARS1 PDLIM7 PNPO RPL37 RPS12 PSME1 APEX1 LRRC59 FABP1 ECHS1 ALDOC HACD3 EIF2S3 PFKL DIS3 UBXN1 CAPRIN1 SNRPD2 MYG1 CALU RBM12 HNRNPC CLIC1 UBE2N DEK RPL13A LUC7L3 RPL22 B2M PDIA6 GYG1 CNPY2 EIF2S2 ABCE1 ATP5MG MAGOHB EIF3H PPP2R1A SF3B1 SEPTIN6 CAD TARDBP UBA2 SSBP1 SSR4 NOLC1 MCM7 RPS5 RPS19 ZMPSTE24 UQCRH SLC16A3 RUVBL2 PSMA2 RPS27L DARS2 SUPT16H SLTM DDX3X EIF5 MTHFD1 PLG PABPN1 PSMD14 PPIB RPS8 HDAC2 RCC1 PFDN5 NMT1 FH GTPBP4 ASPH XRCC6 HSD17B10 RPS15 H1-0 MTPN PRPF31 CAT PGM1 MRPL13 UQCRC1 EHD1 TGM2 G3BP1 MGST1 CORO1B RHOA DENR CDC37 TMED2 H1-10 TMSB4X FDPS RALY ST13 LAMTOR5 CTPS1 SRM FUS GNB2 YWHAG TPI1 PGLS ITIH2 SUB1 EIF4B WARS1 SDHC HNRNPUL1 NPEPPS SLC25A24 CFL1 PARK7 TXNDC12 PSMC5 ADH5 SLC25A11 TECR CSRP1 PRDX1 ERP29 SLC25A6 PSMA4 SFPQ UBE2D1 UFM1 NONO PRMT1 TKT PRDX5 SNRPA1 KIR2DL5B AKR1C3 ILF3 DBI TOMM20 PRKDC TAF15 BANF1 U2AF2 AIFM1 DYNC1H1 RPS29 BTF3L4 NDUFA9 RBM14 MDH1 CTSD FTSJ3 ACTR3 RPL34 EIF5A PDCD4 CCDC47 HDLBP TWF1 KPNA4 EIF6 MCM3 COX7C DNAJA1 EIF4G1 IFI30 LARP1 DSTN SSRP1 MAPK1IP1L SF3B4 RBM8A SEC11A SRSF3 IPO5 EIF3L CYB5B CAP1 EIF1AY KBTBD3 PSMD13 RPL14 TUBB8 KRT10 THBS1 RPN1 CSTB BAZ1B FABP5 ERH NANS BCAP31 PPA2 RCC2 AHNAK MIF CS RPS18 CD59 BSG DHX9 NHERF1 PPIF EIF5B AKR1B1 RPSA RPL26 CAPZA1 ITGB1 YWHAQ FASTKD4 SNRPD1 RAB2A ANXA1 VPS35 RBM39 ATIC ALDH9A1 ATP5F1A YARS1 PRPF19 ILF2 C3 HNRNPK S100A6 DNM1L SPTAN1 GLRX3 SKIC8 RPS16 SLC38A1 MRPL58 NAXE ATP5MF SYNCRIP RPL28 ATP5F1C SRRM1 HSDL2 KRT7 HSPA5 RPL23 RBX1 DPM1 BUB3 PSMC3 MAP2K1 ALDH18A1 ATP1A1 AHCY LUM LDHA RNPEP CLPP SDHA PSMB3 ARHGDIA UBE2I PTPA MAN2C1 PFKM TPP1 POLR2E ECI1 SEPTIN9 LMAN1 PGAM1 GANAB DAZAP1 IDH3B MYO1E QARS1 RAD23B COX5A SLC27A2 PIR TXN HDGF TKFC PPP1CC ATAD3A NAP1L1 SF3B2 TNPO1 PDCD6IP SFN RBM4B PSMA3 PCYOX1 GLO1 ATP5PF FLNB DTYMK HNRNPA1 PSMD4 XRCC5 VPS29 DUT HNRNPU SNRPE TBL1XR1 GNPNAT1 MDH2 PSMB2 ANP32E ELAVL1 RDX UBE2M EIF3D APRT KRT17 AHSA1 EDC4 PGK1 SNRNP200 TIMM44 LSM2 ENSA TPD52L2 CBX3 RPL10 NUP210 NEDD8 DNAJB11 HSP90B1 APOA1 RPL18A CISD1 YTHDF2 PSMD11 S100A11 PDHA1 EEF1B2 RPL8 DYNLL1 PABPC1 SPTBN1 TFAM SRSF5 DNAJC9 IARS1 CMPK1 RAE1 ALDOA RPS24 PSMC6 VCP COASY SF1 PSMD1 AFP IL18 TST PRDX3 RANBP1 GLOD4 ACOT7 RPS23 FAM162A HM13 ZNF444 VAT1 RPF2 H2BC11 ADK VDAC3 SNRPF NACA2 NAP1L4 HNRNPDL CSNK2B HLA-B SLC38A2 RAB7A PSMC4 TLN1 RPLP1 NDRG1 NDUFS2 AP1B1 NACA GSTK1 PSIP1 FKBP10 PFN1 EIF4EBP1 MACROD1 VCL SLC25A3 AARS1 RPS2 GNL3 LAMP2 MTHFD2 RAC1 RTN4 SHMT2 TMED7 MYBBP1A SURF4 HNRNPD NDUFA5 MYCBP NUCLEOLIN RARS1 AMBP ATP5PD DLD PSMA5 NARS1 AP2A2 PHB2 NUDT5 RAB1B HNRNPAB MAPK1 RAB11B RPS25 HINT2 FASN TUBB SRSF4 GNB1 RSL1D1 ACTN4 PFKP PFDN4 ASS1 COX5B ARPC1B CPNE3 HNRNPA0 MATR3 NDUFS1 SERPINF2 IQGAP1 RPS14 GSPT1 ACSL3 HPRT1 COX7A2 ALDH7A1 RBMX ETFB VIM SRSF9 YBX1 RPRD1B ATP5F1B H2AC20 EEF1D CAPNS1 HNRNPL KHDRBS1 EIF3A PTTG1IP HNRNPR EIF3G THBS4 SEC61A1 MCM4 PSMB7 CKB PSMB5 UCHL3 MYO1G SOAT1 SCAMP3 VDAC1 USP5 RANBP6 MACROH2A1 EZR PTGES3 DDX21 AP1M1 HSPD1 TCP1 NDUFV1 SAE1 RPL7A IPO7 KTN1 HLA-C ACTA1 BAG2 H2BC12 RPS13 H4C16 PRDX4 RPL39 PSMA6 SNRPB SMS GDI2 SEC61G FAU ANXA5 FUBP1 GSTO1 PARP1 EIF3I PTMS PSMD2 HSP90AB1 H1-2 NDUFS7 PSPH PTRHD1 TMEM258 NASP RAB1A DNAJB1 SEC23A RPL24 ANP32A ACAT1 FERMT2 PKM TPR ESYT1 TMSB10 ARPC5L KPNB1 RPS7 HADHA EFTUD2 SH3BGRL3 PFAS JAGN1 API5 GNG12 CAST RPL10A FUBP3 SRP14 KYNU DDX39B RPL4 EWSR1 UFL1 LASP1 SF3A1 TGS1 NUDCD2 S100A4 RPL31 ETF1 CPNE1 PDCD5 AMY2A PSMA1 RNH1 P4HA1 SOD2 RPL29 RPL13 CAPZB PGAM5 IMPDH2 HSP90AA1 VARS1 PTBP1 SKP1 HMGA1 RAB10 TIMM13 DARS1 SERPINH1 ARHGAP1 TXNDC17 SERPINB5 PAFAH1B1 GRWD1 PLIN3 FKBP1A MTCH2 ATP5PB TUBA1C CBS RPS3 SF3B3 TRMT1 TUFM HSPA1A PPP1R8 SRP19 PSMD3 EIF3J SLC16A1 RPS17 PAICS PSMD6 CPT1A NOP58 RAB5C PICALM DDOST PAK2 KRT8 RRS1 DDX5 PPA1 HBD POLR2H EEF1A2 PRKCSH PODXL CNBP ANXA2 ATP5PO TTLL12 GARS1 TCOF1 CD44 IDH3A ATP1B3 MSN NDUFB9 TMPO C1QBP SMARCA5 ACADVL ACADM PDXK ERMP1 NT5DC1
